Paper: PMC9322318
Source: Rummagene, which extracts columns of genes from supplementary tables. Genes are given as human symbols even where the study used another organism, and not in the table's order.

Column: FSB2-36-0-s002.docx-0-GENE
Caption: PowerUp™ SYBR™ green (Life technologies) and primers for chondrogenic and non‐chondrogenic genes (see Table **S1**)  Table S1‐S2  Click here for additional data file
Genes (31): COL1A2, HDAC4, COL2A1, GALNT1, ADAMTS4, ARID5A, XYLT1, SIRT7, SIRT1, PHF2, RUNX2, SOX6, SIRT3, SIRT2, POU5F1, GAPDH, KDM4B, SETD7, NANOG, SIRT6, KAT5, SOX5, ACAN, ARID5B, HDAC2, KDM2B, SOX9, XYLT2, DNMT1, HAPLN1, ADAMTS5

Column: FSB2-36-0-s002.docx-1-TARGET
Caption: PowerUp™ SYBR™ green (Life technologies) and primers for chondrogenic and non‐chondrogenic genes (see Table **S1**)  Table S1‐S2  Click here for additional data file
Genes (9): SETD7, SIRT1, GAPDH, HABP2, SOX9, HAS2, SOX5, ARID5B, PHF2
